Paper: PMC12366224
Gene lists read by software from the paper's tables and supplementary files (Rummagene). Names were converted to human gene symbols, whatever the organism studied; row order is not kept.

Column: 41256_2025_440_MOESM1_ESM.pdf-0-S21
Genes (7): RPS18, RPS16, RPS13, RPS17, RPS15, RPS19, RPS20
